Paper: PMC10313048
Gene lists read by software from the paper's tables and supplementary files (Rummagene). Names were converted to human gene symbols, whatever the organism studied; row order is not kept.

Column: pone.0287634.pdf-4-Gene_symbol
Genes (10): B2M, CCR2, CDH1, IVL, KRT13, KRT14, KRT5, UXT, VIM, VWF

Column: pone.0287634.s008.xlsx-Supplemental_Data_Table_S8-Unnamed_8
Caption: for 3 valid values in each group (VF and CC). The 893 identified proteins (**S8 Table**)  Total proteome list of identified proteins in VF and CC samples.893 unique proteins were identified in VF and CC samples after filtering for 3 valid values in each group, log2 transformed data.(XLSX)  Click here for additional data file
Genes (862): A2ML1, AARS1, ABCE1, ACAA2, ACAD9, ACADVL, ACAT1, ACBD3, ACLY, ACO2, ACOT7, ACSL1, ACSL3, ACTA1, ACTN1, ACTN2, ACTN4, ACTR1A, ACTR2, ACTR3, ADD1, ADD3, ADH5, AEBP1, AFG3L2, AGK, AGL, AGRN, AHCY, AHNAK, AHNAK2, AIFM1, AIMP1, AK1, AK2, AKAP12, AKR1A1, AKR1B1, ALDH16A1, ALDH1A1, ALDH2, ALDH4A1, ALDH7A1, ALDH9A1, ALDOA, ALDOC, ALYREF, ANPEP, ANXA1, ANXA11, ANXA3, ANXA4, ANXA5, ANXA6, ANXA7, AP2A1, AP2B1, AP3B1, AP3M1, APEH, APEX1, API5, APOB, APOE, ARCN1, ARF4, ARHGAP1, ARHGDIA, ARL6IP5, ARPC1B, ARPC4, ARPC5, ARPC5L, ASAH1, ATAD3A, ATIC, ATL3, ATP1A1, ATP1B1, ATP1B3, ATP2A2, ATP2B4, ATP5F1A, ATP5F1B, ATP5F1C, ATP5MG, ATP5MK, ATP5PB, ATP5PD, ATP5PF, ATP5PO, ATP6V1A, BASP1, BCAP31, BDH1, BGN, BLVRB, BSG, BZW1, C1QBP, C1R, C1S, C3, CA3, CAD, CALD1, CALR, CALU, CAMK2D, CAND1, CANX, CAP1, CAPG, CAPN1, CAPN2, CAPNS1, CAPNS2, CAPRIN1, CAPZA1, CAPZA2, CAPZB, CAST, CAVIN1, CBR1, CCT2, CCT3, CCT4, CCT5, CCT6A, CCT7, CCT8, CD44, CD82, CD9, CDC37, CDH1, CDH13, CDIPT, CDV3, CFL1, CHCHD3, CHMP4B, CHP1, CKAP4, CKB, CLIC1, CLIC4, CLIP1, CLTB, CLTC, CLU, CNDP2, CNOT12, CNP, COL12A1, COL14A1, COL1A1, COL1A2, COL4A2, COL6A1, COL6A2, COL6A3, COL7A1, COPA, COPB1, COPB2, COPS3, COPS4, CORO1C, CORO7, COTL1, COX4I1, COX5A, COX7A2, CPNE1, CPNE3, CPT1A, CPT2, CRABP2, CRAT, CRIP2, CRYAB, CRYZ, CS, CSE1L, CSRP1, CST3, CSTA, CSTB, CTNNA1, CTNNB1, CTNND1, CTSB, CTSC, CTSD, CTSZ, CTTN, CYB5R3, CYRIB, DAD1, DARS1, DBI, DBN1, DBNL, DCN, DCTN1, DCTN2, DDB1, DDOST, DDX1, DDX17, DECR1, DEK, DGLUCY, DHRS1, DHX9, DIAPH1, DLAT, DLD, DLST, DMD, DNAJB1, DNM2, DPP3, DPYSL2, DPYSL3, DSG2, DSG3, DSP, DSTN, DUSP3, DYNC1H1, DYNC1LI2, ECH1, ECHS1, ECI1, ECI2, EEF1B2, EEF1D, EEF1G, EEF2, EFHD2, EHD1, EHD2, EHD4, EIF2S1, EIF2S2, EIF3A, EIF3B, EIF3D, EIF3E, EIF3F, EIF3I, EIF3K, EIF3L, EIF4A1, EIF4G1, EIF4G2, ELAVL1, ELOB, EMD, ENDOD1, ENO1, EPHX1, EPPK1, EPRS1, EPS8L2, ERLIN1, ERLIN2, ERO1A, ERP29, ETFA, ETFB, ETHE1, EVPL, EWSR1, EZR, F13A1, FABP3, FABP5, FAHD1, FAM120A, FAP, FARSB, FASN, FBLN1, FBLN2, FBN1, FH, FHL1, FKBP1A, FLNA, FLNB, FLNC, FLOT1, FN1, FSCN1, FTH1, FUBP1, G6PD, GANAB, GAPDH, GBE1, GBP6, GCN1, GDI1, GDI2, GFPT1, GLO1, GLRX3, GLUL, GNAI2, GNAI3, GNAS, GNB1, GNB2, GNG12, GORASP2, GOT1, GOT2, GPD2, GPI, GPX1, GRB2, GRHPR, GSN, GSS, GSTK1, GSTO1, GSTP1, GYG1, H4C1, HADHA, HADHB, HDGF, HDLBP, HEXB, HIBADH, HK1, HM13, HMGB3, HMGCL, HMOX2, HNRNPA0, HNRNPA2B1, HNRNPA3, HNRNPAB, HNRNPD, HNRNPK, HNRNPM, HNRNPR, HNRNPU, HNRNPUL1, HNRNPUL2, HP1BP3, HPRT1, HSD17B10, HSD17B12, HSD17B4, HSDL2, HSP90AA1, HSP90AB1, HSP90B1, HSPA2, HSPA4, HSPA5, HSPA8, HSPA9, HSPB1, HSPD1, HSPG2, HSPH1, HUWE1, HYOU1, IARS1, IARS2, IDH1, IDH2, IDH3A, IDH3B, IFIT1, ILF2, ILF3, ILK, IMMT, IMPDH2, IQGAP1, ITGA2, ITGA6, ITGAV, ITGB1, ITGB4, ITIH1, ITPR3, IVD, IVL, JUP, KCTD12, KDSR, KHSRP, KIF5B, KLC1, KPNB1, KRT18, KTN1, LAD1, LAMA3, LAMA4, LAMA5, LAMB1, LAMB2, LAMB3, LAMC1, LAMC2, LAMTOR1, LAP3, LARS1, LASP1, LBR, LCN2, LDHA, LDHB, LETM1, LGALS1, LGALS3, LGALS3BP, LGALS7, LIMA1, LIN7C, LMAN2, LMNA, LMNB1, LMNB2, LMO7, LONP1, LOX, LPP, LRP1, LRPPRC, LRRC59, LSS, LTA4H, LUM, MACF1, MACROD1, MACROH2A1, MAOA, MAP4, MARK2, MAT2A, MATR3, MDH1, MDH2, ME2, MIF, MMUT, MRPL12, MRPS27, MSN, MTCH2, MTDH, MTHFD1, MVP, MX1, MYADM, MYH1, MYH10, MYH11, MYH14, MYH2, MYH7, MYH9, MYL6, MYO18A, MYO1B, MYO1C, MYOF, MYOM3, NAA10, NACA, NAMPT, NAP1L1, NAPA, NARS1, NDRG1, NDUFA10, NDUFA5, NDUFA9, NDUFB10, NDUFS1, NDUFS3, NDUFV1, NEB, NHERF1, NIBAN2, NID1, NID2, NNT, NONO, NOP56, NOP58, NPEPPS, NPM1, NSF, NT5E, NUCLEOLIN, NUMA1, OBSCN, OGDH, OLA1, OPA1, OSBP, OTUB1, P4HA1, P4HB, PA2G4, PABPC1, PABPC4, PAFAH1B1, PAICS, PARK7, PARP1, PC, PCBP1, PCBP2, PCK2, PCMT1, PCYOX1, PDAP1, PDCD4, PDCD6, PDCD6IP, PDHA1, PDHB, PDIA3, PDIA4, PDIA6, PDLIM1, PDLIM5, PDXK, PEBP1, PFKP, PFN1, PGAM1, PGD, PGK1, PGM1, PGM2, PGM5, PGRMC2, PHB1, PHB2, PHGDH, PICALM, PITRM1, PKM, PKP1, PKP3, PLEC, PLIN3, PLS3, PML, PNP, POR, PPA1, PPA2, PPIA, PPIB, PPL, PPM1G, PPP2R1A, PRDX1, PRDX3, PRDX4, PRDX5, PRDX6, PRELP, PRKAG1, PRKCSH, PRKDC, PRMT1, PRPF6, PRPF8, PRXL2A, PSAT1, PSMA2, PSMA4, PSMA5, PSMA6, PSMB4, PSMB6, PSMB8, PSMC1, PSMC2, PSMC3, PSMC5, PSMC6, PSMD1, PSMD11, PSMD12, PSMD13, PSMD2, PSMD3, PSME1, PTBP1, PTGES3, PTGFRN, PTPN11, PYCARD, PYGB, RAB10, RAB14, RAB18, RAB25, RAB34, RAB5C, RAB6A, RAB7A, RACK1, RAD23B, RAN, RARS1, RCN1, RECQL, REEP5, RHOG, RNH1, RNPEP, RPL10, RPL10A, RPL11, RPL12, RPL13, RPL15, RPL18, RPL18A, RPL19, RPL22, RPL23, RPL23A, RPL24, RPL27A, RPL3, RPL30, RPL34, RPL36, RPL4, RPL5, RPL7, RPL7A, RPL9, RPLP1, RPLP2, RPN1, RPN2, RPS11, RPS12, RPS18, RPS19, RPS2, RPS25, RPS28, RPS3, RPS3A, RPS4X, RPS6, RPS8, RPS9, RPSA, RRBP1, RTCB, RTRAF, RUVBL1, RUVBL2, RYR1, S100A10, S100A11, S100A14, S100A16, S100A8, S100A9, S100P, SACK1H, SAMHD1, SAMM50, SAR1A, SCAMP3, SCEL, SCPEP1, SDC1, SDCBP, SDHA, SDHB, SEC11A, SEC13, SEC22B, SEC24D, SEC31A, SEC63, SEPTIN7, SEPTIN8, SEPTIN9, SERPINB1, SERPINB3, SERPINB5, SERPINB6, SERPINE2, SERPINF1, SERPING1, SERPINH1, SF3B1, SF3B2, SF3B3, SFN, SFPQ, SFXN1, SFXN3, SH3BGRL, SH3GL1, SHMT2, SLC25A1, SLC25A12, SLC25A24, SLC25A3, SLC25A5, SLC3A2, SLK, SND1, SNRPE, SNU13, SNX1, SNX2, SPCS3, SPRR3, SPTAN1, SPTBN1, SPTBN2, SQOR, SRI, SRP68, SRP9, SRPRA, SRPRB, SRPX, SRRM2, SRSF1, SSBP1, SSR4, STAT1, STAT3, STIP1, STOM, STOML2, STT3A, STX12, STXBP3, SUCLA2, SUCLG1, SUCLG2, SUPT16H, SYNCRIP, SYNE2, SYNM, TAGLN, TAGLN2, TALDO1, TAP1, TAP2, TARDBP, TARS1, TBL1XR1, TCP1, TF, TFG, TFRC, TGFBI, TGM1, TGM2, TIMM13, TINAGL1, TJP1, TKT, TLN1, TMED9, TMEM205, TMEM43, TMOD3, TMT1A, TMX3, TNC, TNPO1, TNS1, TNXB, TOLLIP, TPD52, TPD52L2, TPI1, TPM3, TPM4, TPP2, TPR, TPT1, TRA2B, TRAP1, TRIM25, TRIM28, TRIM29, TSG101, TSN, TST, TTN, TUBA4A, TUBB6, TUFM, TWF2, TXN, TXNDC17, TXNL1, TYMP, UBA1, UBE2L3, UFL1, UGGT1, UGP2, UPF1, UQCRB, UQCRC1, UQCRC2, USO1, USP14, USP5, UTRN, VARS1, VASP, VAT1, VCAN, VCL, VCP, VDAC1, VDAC2, VDAC3, VIM, VPS26A, VPS35, VPS4B, VSNL1, VTA1, WARS1, WDR1, XPNPEP1, XPO1, XRCC5, XRCC6, YARS1, YWHAB, YWHAE, YWHAG, YWHAH, YWHAQ, YWHAZ, ZMPSTE24, ZNF185

Column: pone.0287634.s003.xlsx-Supplemental_Data_Table_S3-Unnamed_11
Caption: (1624 proteins on average, SD = 287.7). Of these, 1643 (83.8%, Fig 9B and **S3 Table**)  Total proteome list of identified proteins in VF and CC samples.1643 unique proteins were identified, log2 transformed data.(XLSX)  Click here for additional data file
Genes (1579): A1BG, A2ML1, AARS1, ABCE1, ABHD10, ABI3BP, ABLIM1, ACAA1, ACAA2, ACAD8, ACAD9, ACADS, ACADVL, ACAP2, ACAT1, ACBD3, ACIN1, ACLY, ACO2, ACOT7, ACOT9, ACP1, ACSL1, ACSL3, ACTA1, ACTN1, ACTN2, ACTN4, ACTR10, ACTR1A, ACTR2, ACTR3, ADD1, ADD3, ADH5, ADH7, ADIRF, ADSS1, AEBP1, AFDN, AFG3L2, AGK, AGL, AGPS, AGR2, AGRN, AGT, AHCY, AHNAK, AHNAK2, AIFM1, AIMP1, AIP, AK1, AK2, AK3, AKAP12, AKR1A1, AKR1B1, AKR7A2, ALCAM, ALDH16A1, ALDH18A1, ALDH1A1, ALDH1A3, ALDH1B1, ALDH1L2, ALDH2, ALDH3A1, ALDH3A2, ALDH4A1, ALDH7A1, ALDH9A1, ALDOA, ALDOC, ALYREF, ANK1, ANK3, ANKFY1, ANKRD2, ANPEP, ANXA1, ANXA11, ANXA3, ANXA4, ANXA5, ANXA6, ANXA7, AOC3, AP1G1, AP1S1, AP2A1, AP2B1, AP2M1, AP3B1, AP3D1, AP3M1, APEH, APEX1, API5, APMAP, APOB, APOD, APOE, APOL2, APOOL, APPL1, APRT, ARCN1, ARF4, ARF6, ARHGAP1, ARHGDIA, ARHGDIB, ARL3, ARL6IP5, ARPC1A, ARPC1B, ARPC2, ARPC4, ARPC5, ARPC5L, ASAH1, ASPH, ASPN, ATAD3A, ATG3, ATIC, ATL3, ATP1A1, ATP1B1, ATP1B3, ATP2A1, ATP2A2, ATP2A3, ATP2B4, ATP5F1A, ATP5F1B, ATP5F1C, ATP5F1D, ATP5ME, ATP5MF, ATP5MG, ATP5MK, ATP5PB, ATP5PD, ATP5PF, ATP5PO, ATP6V0A1, ATP6V1A, ATP6V1E1, ATP6V1H, AZGP1, BAG3, BANF1, BASP1, BAX, BCAP31, BDH1, BGN, BICD2, BIN1, BLVRB, BPNT1, BRK1, BSG, BTF3, BUB3, BZW1, C1QBP, C1R, C1S, C3, C8G, C9, CA2, CA3, CACNB1, CAD, CALD1, CALML3, CALML5, CALR, CALU, CAMK2D, CAMK2G, CAND1, CANX, CAP1, CAPG, CAPN1, CAPN2, CAPNS1, CAPNS2, CAPRIN1, CAPZA1, CAPZA2, CAPZB, CASP1, CASP3, CASQ1, CAST, CAT, CAV1, CAVIN1, CAVIN3, CBR1, CBR3, CBR4, CBX3, CCAR2, CCDC47, CCDC6, CCT2, CCT3, CCT4, CCT5, CCT6A, CCT7, CCT8, CD109, CD163, CD44, CD74, CD81, CD82, CD9, CDC37, CDC42, CDH1, CDH13, CDIPT, CDK5RAP3, CDV3, CES1, CES2, CFB, CFH, CFL1, CHCHD3, CHMP4B, CHP1, CIRBP, CISD2, CKAP4, CKAP5, CKB, CKM, CKMT1A, CLCA4, CLIC1, CLIC4, CLINT1, CLIP1, CLPTM1, CLTB, CLTC, CLU, CLUH, CMPK1, CNBP, CNDP2, CNN2, CNN3, CNOT12, CNP, COASY, COL12A1, COL14A1, COL18A1, COL1A1, COL1A2, COL4A2, COL6A1, COL6A2, COL6A3, COL7A1, COMT, COPA, COPB1, COPB2, COPE, COPG1, COPG2, COPS2, COPS3, COPS4, COPS5, COPS7A, COPZ1, COQ9, CORO1A, CORO1B, CORO1C, CORO7, COTL1, COX4I1, COX5A, COX5B, COX6C, COX7A2, CP, CPB2, CPNE1, CPNE3, CPSF6, CPSF7, CPT1A, CPT2, CRABP2, CRAT, CRIP2, CRKL, CRYAB, CRYZ, CS, CSDE1, CSE1L, CSRP1, CSRP2, CST3, CSTA, CSTB, CTBP1, CTNNA1, CTNNB1, CTNND1, CTSA, CTSB, CTSC, CTSD, CTSZ, CTTN, CUL3, CUL4B, CYB5R1, CYB5R3, CYBRD1, CYC1, CYFIP1, CYP2S1, CYRIB, DAB2, DAD1, DAP3, DARS1, DBI, DBN1, DBNL, DBT, DCN, DCTN1, DCTN2, DCTN4, DDAH1, DDAH2, DDB1, DDI2, DDOST, DDRGK1, DDX1, DDX17, DDX21, DDX39B, DDX5, DDX6, DDX60, DECR1, DEK, DES, DGKA, DGLUCY, DHRS1, DHRS7, DHRS7B, DHX15, DHX9, DIAPH1, DKC1, DLAT, DLD, DLG1, DLST, DMD, DNAJA2, DNAJA3, DNAJB1, DNAJB11, DNAJC11, DNAJC13, DNAJC9, DNM1, DNM1L, DNM2, DNPEP, DNTTIP2, DPP3, DPYSL2, DPYSL3, DRG1, DSC2, DSC3, DSG1, DSG2, DSG3, DSP, DST, DSTN, DUSP3, DUT, DYNC1H1, DYNC1I2, DYNC1LI2, DYNLL1, DYNLL2, ECH1, ECHDC1, ECHS1, ECI1, ECI2, ECM1, ECPAS, EEA1, EEF1B2, EEF1D, EEF1G, EEF2, EFHD2, EFTUD2, EGFR, EHD1, EHD2, EHD4, EIF2A, EIF2AK2, EIF2S1, EIF2S2, EIF3A, EIF3B, EIF3D, EIF3E, EIF3F, EIF3G, EIF3H, EIF3I, EIF3J, EIF3K, EIF3L, EIF3M, EIF4A1, EIF4A2, EIF4A3, EIF4G1, EIF4G2, EIF4H, EIF5B, EIF6, ELAVL1, ELOB, ELOC, EMC1, EMD, EMILIN1, EML2, EML4, ENDOD1, ENO1, ENO2, ENO3, EPB41L1, EPB41L2, EPDR1, EPHX1, EPM2AIP1, EPPK1, EPRS1, EPS15, EPS15L1, EPS8L2, ERAP1, ERC1, ERGIC1, ERH, ERLIN1, ERLIN2, ERO1A, ERP29, ESD, ESYT1, ESYT2, ETF1, ETFA, ETFB, ETFDH, ETHE1, EVPL, EWSR1, EXOC1, EXOC4, EZR, F13A1, FABP3, FABP5, FAH, FAHD1, FAM114A1, FAM120A, FAM162A, FAP, FARSA, FARSB, FASN, FBL, FBLN1, FBLN2, FBLN5, FBN1, FDPS, FECH, FERMT1, FERMT2, FERMT3, FGA, FGB, FH, FHL1, FHL3, FIS1, FKBP10, FKBP1A, FKBP3, FKBP4, FKBP5, FKBP9, FLII, FLNA, FLNB, FLNC, FLOT1, FMOD, FN1, FSCN1, FTH1, FUBP1, FUBP3, FUCA1, FUS, FXR1, FYCO1, G3BP1, G6PD, GAA, GALK1, GANAB, GAPDH, GART, GBE1, GBF1, GBP2, GBP6, GCDH, GCLC, GCLM, GCN1, GCSH, GDI1, GDI2, GET3, GFPT1, GFUS, GGCT, GGH, GLIPR2, GLO1, GLOD4, GLRX, GLRX3, GLRX5, GLS, GLUL, GMDS, GMPPB, GMPS, GNA11, GNAI1, GNAI2, GNAI3, GNAQ, GNAS, GNB1, GNB2, GNG12, GOLGA2, GOLGA3, GORASP2, GOT1, GOT2, GPD1L, GPD2, GPI, GPS1, GPX1, GPX3, GRB2, GRHPR, GSN, GSPT1, GSR, GSS, GSTK1, GSTM3, GSTO1, GSTP1, GTPBP1, GYG1, H1-0, H1-5, H4C1, H6PD, HACL2, HADH, HADHA, HADHB, HBB, HCCS, HDAC2, HDGF, HDHD5, HDLBP, HEBP1, HEBP2, HEXB, HGS, HIBADH, HIBCH, HINT2, HK1, HK2, HM13, HMGB3, HMGCL, HMGCS1, HMOX2, HNRNPA0, HNRNPA2B1, HNRNPA3, HNRNPAB, HNRNPD, HNRNPF, HNRNPH1, HNRNPH2, HNRNPH3, HNRNPK, HNRNPL, HNRNPM, HNRNPR, HNRNPU, HNRNPUL1, HNRNPUL2, HOOK1, HP1BP3, HPRT1, HSD17B10, HSD17B11, HSD17B12, HSD17B4, HSDL2, HSP90AA1, HSP90AB1, HSP90B1, HSPA2, HSPA4, HSPA5, HSPA8, HSPA9, HSPB1, HSPB6, HSPD1, HSPE1, HSPG2, HSPH1, HTRA1, HUWE1, HYOU1, IARS1, IARS2, IDH1, IDH2, IDH3A, IDH3B, IFI16, IFIT1, IFIT3, IGF2BP2, IKBIP, IL1RN, ILF2, ILF3, ILK, IMMT, IMPDH2, INF2, IPO5, IPO7, IQGAP1, IQGAP2, ITGA1, ITGA2, ITGA3, ITGA5, ITGA6, ITGA7, ITGAV, ITGB1, ITGB4, ITIH1, ITIH2, ITIH4, ITPR3, IVD, IVL, JPT1, JUP, KANK2, KARS1, KCTD12, KDSR, KHSRP, KIF5B, KLC1, KLHL41, KNG1, KPNA3, KPNB1, KRT18, KRT19, KTN1, KYAT3, LACTB, LAD1, LAMA2, LAMA3, LAMA4, LAMA5, LAMB1, LAMB2, LAMB3, LAMC1, LAMC2, LAMP1, LAMTOR1, LAP3, LARS1, LASP1, LBR, LCN2, LCP1, LDB3, LDHA, LDHB, LEMD2, LETM1, LGALS1, LGALS3, LGALS3BP, LGALS7, LGMN, LIMA1, LIN7C, LMAN2, LMNA, LMNB1, LMNB2, LMO7, LNPEP, LONP1, LOX, LPCAT3, LPP, LRBA, LRP1, LRPAP1, LRPPRC, LRRC47, LRRC59, LSP1, LSS, LTA4H, LTBP2, LTF, LUC7L2, LUC7L3, LUM, LY6D, LYPLA1, MACF1, MACROD1, MACROH2A1, MAGT1, MAMDC2, MAOA, MAOB, MAP1B, MAP4, MAPK1, MAPK14, MAPRE1, MARCKS, MARK2, MAT2A, MAT2B, MATN2, MATR3, MAVS, MCAM, MCCC2, MCM7, MDH1, MDH2, ME1, ME2, MECP2, MFGE8, MGST3, MIF, MLEC, MMP14, MMP2, MMP9, MMUT, MPST, MRPL12, MRPL24, MRPS27, MSN, MT-CO2, MTA2, MTAP, MTCH2, MTDH, MTHFD1, MTX1, MVP, MX1, MYADM, MYBPC1, MYBPH, MYH1, MYH10, MYH11, MYH14, MYH2, MYH3, MYH4, MYH7, MYH9, MYL1, MYL2, MYL3, MYL6, MYL6B, MYL9, MYO18A, MYO1B, MYO1C, MYO1D, MYO1E, MYOC, MYOF, MYOM1, MYOM2, MYOM3, NAA10, NACA, NAGA, NAGK, NAMPT, NAP1L1, NAP1L4, NAPA, NAPG, NARS1, NAXE, NCEH1, NCKAP1, NCSTN, NDRG1, NDRG2, NDUFA10, NDUFA2, NDUFA5, NDUFA6, NDUFA7, NDUFA9, NDUFB10, NDUFB4, NDUFB8, NDUFB9, NDUFS1, NDUFS2, NDUFS3, NDUFS4, NDUFS6, NDUFS8, NDUFV1, NDUFV2, NEB, NES, NHERF1, NHP2, NIBAN1, NIBAN2, NID1, NID2, NIT2, NNMT, NNT, NONO, NOP56, NOP58, NPEPPS, NPM1, NRAP, NRP1, NSDHL, NSF, NSFL1C, NT5E, NUCB1, NUCLEOLIN, NUDC, NUMA1, NUP205, NUP35, NUP93, NUP98, NUTF2, OAS3, OAT, OBSCN, OCIAD1, OGDH, OGN, OLA1, OLFML1, OPA1, OPTN, ORM1, OSBP, OSBPL8, OSTF1, OTUB1, OXCT1, OXSR1, P4HA1, P4HB, PA2G4, PABPC1, PABPC4, PACSIN2, PACSIN3, PADI2, PAFAH1B1, PAICS, PAK2, PALLD, PALM, PANK4, PAPSS1, PARK7, PARP1, PARP4, PBXIP1, PC, PCBP1, PCBP2, PCCB, PCK2, PCMT1, PCNA, PCYOX1, PDAP1, PDCD4, PDCD5, PDCD6, PDCD6IP, PDHA1, PDHB, PDHX, PDIA3, PDIA4, PDIA6, PDLIM1, PDLIM5, PDLIM7, PDXK, PEBP1, PEF1, PEPD, PFKL, PFKM, PFKP, PFN1, PGAM1, PGAM2, PGAM5, PGD, PGK1, PGM1, PGM2, PGM5, PGRMC2, PHB1, PHB2, PHGDH, PICALM, PIR, PITPNB, PITRM1, PKM, PKP1, PKP2, PKP3, PLAA, PLCD1, PLEC, PLIN3, PLIN4, PLS3, PLTP, PLXNB2, PML, PMM2, PMPCA, PMPCB, PMVK, PNN, PNP, PODN, POLR2A, POLR2E, POR, PPA1, PPA2, PPCS, PPIA, PPIB, PPL, PPM1G, PPP1R12A, PPP2CA, PPP2R1A, PPP2R2A, PPT1, PRAF2, PRDX1, PRDX2, PRDX3, PRDX4, PRDX5, PRDX6, PRELP, PREP, PRKAG1, PRKAR1A, PRKAR2A, PRKCSH, PRKDC, PRMT1, PRMT5, PRPF19, PRPF6, PRPF8, PRXL2A, PSAT1, PSMA1, PSMA2, PSMA3, PSMA4, PSMA5, PSMA6, PSMB1, PSMB2, PSMB3, PSMB4, PSMB5, PSMB6, PSMB8, PSMC1, PSMC2, PSMC3, PSMC5, PSMC6, PSMD1, PSMD11, PSMD12, PSMD13, PSMD14, PSMD2, PSMD3, PSMD4, PSMD5, PSMD6, PSMD9, PSME1, PTBP1, PTGES3, PTGFRN, PTGIS, PTGR1, PTGS1, PTPA, PTPN11, PTRH2, PTX3, PURA, PYCARD, PYGB, PYGL, PYGM, PYM1, QDPR, RAB10, RAB11FIP5, RAB14, RAB18, RAB1A, RAB1B, RAB21, RAB25, RAB27A, RAB34, RAB3D, RAB5B, RAB5C, RAB6A, RAB6C, RAB7A, RAB8A, RABEP2, RACK1, RAD23B, RALA, RALB, RALY, RAN, RANBP1, RANBP2, RAP1B, RAP2B, RARS1, RBBP4, RBM14, RBM25, RBM3, RBM39, RBM8A, RCN1, RCN3, RDH11, RDX, RECQL, REEP5, RETREG3, RHOA, RHOC, RHOG, RIDA, RMDN1, RNF213, RNH1, RNPEP, ROCK2, RPA1, RPL10, RPL10A, RPL11, RPL12, RPL13, RPL15, RPL17, RPL18, RPL18A, RPL19, RPL22, RPL23, RPL23A, RPL24, RPL27, RPL27A, RPL28, RPL3, RPL30, RPL31, RPL32, RPL34, RPL35, RPL36, RPL4, RPL5, RPL6, RPL7, RPL7A, RPL9, RPLP1, RPLP2, RPN1, RPN2, RPRD1B, RPS10, RPS11, RPS12, RPS13, RPS14, RPS15A, RPS16, RPS17, RPS18, RPS19, RPS2, RPS21, RPS24, RPS25, RPS28, RPS3, RPS3A, RPS4X, RPS5, RPS6, RPS8, RPS9, RPSA, RRBP1, RSL1D1, RTCB, RTN4, RTRAF, RUVBL1, RUVBL2, RYR1, S100A10, S100A11, S100A13, S100A14, S100A16, S100A2, S100A4, S100A6, S100A8, S100A9, S100P, SACK1H, SACM1L, SAFB, SAMD9, SAMHD1, SAMM50, SAR1A, SARNP, SART1, SBDS, SCAMP2, SCAMP3, SCARB2, SCEL, SCFD1, SCP2, SCPEP1, SCRN1, SDC1, SDCBP, SDF2L1, SDHA, SDHB, SEC11A, SEC13, SEC22B, SEC24D, SEC31A, SEC61B, SEC63, SELENBP1, SEPTIN10, SEPTIN11, SEPTIN7, SEPTIN8, SEPTIN9, SERBP1, SERPINA1, SERPINA3, SERPINB1, SERPINB13, SERPINB2, SERPINB3, SERPINB5, SERPINB6, SERPINB8, SERPINC1, SERPINE2, SERPINF1, SERPING1, SERPINH1, SF3A1, SF3A3, SF3B1, SF3B2, SF3B3, SFN, SFPQ, SFXN1, SFXN3, SGCD, SGPL1, SGSH, SH3BGRL, SH3BGRL2, SH3BGRL3, SH3GL1, SH3GLB1, SHMT2, SHTN1, SKIC8, SLC25A1, SLC25A11, SLC25A12, SLC25A13, SLC25A20, SLC25A24, SLC25A3, SLC25A4, SLC25A5, SLC27A4, SLC2A1, SLC3A2, SLC4A1, SLK, SMARCA5, SMC1A, SMC3, SND1, SNRNP200, SNRNP70, SNRPA1, SNRPD2, SNRPD3, SNRPE, SNRPF, SNU13, SNX1, SNX2, SNX3, SNX6, SOD1, SOD2, SOD3, SON, SORBS3, SORD, SPCS2, SPCS3, SPRR1A, SPRR1B, SPRR3, SPTA1, SPTAN1, SPTB, SPTBN1, SPTBN2, SQOR, SQSTM1, SRI, SRL, SRM, SRP14, SRP54, SRP68, SRP72, SRP9, SRPRA, SRPRB, SRPX, SRRM2, SRRT, SRSF1, SRSF7, SSB, SSBP1, SSR1, SSR4, STAT1, STAT3, STEAP4, STIM1, STIP1, STK24, STOM, STOML2, STRAP, STT3A, STT3B, STX12, STX4, STX7, STXBP3, SUB1, SUCLA2, SUCLG1, SUCLG2, SUN1, SUN2, SUPT16H, SVIL, SYNCRIP, SYNE2, SYNM, SYNPO2, TACSTD2, TAGLN, TAGLN2, TALDO1, TAP1, TAP2, TARDBP, TARS1, TBCA, TBL1XR1, TCP1, TES, TF, TFG, TFRC, TGFBI, TGM1, TGM2, THBS4, TIMM13, TIMM44, TIMMDC1, TINAGL1, TJP1, TJP2, TKFC, TKT, TLN1, TLN2, TMED10, TMED7, TMED9, TMEM205, TMEM43, TMOD3, TMPO, TMSB4X, TMT1A, TMTC3, TMX1, TMX3, TMX4, TNC, TNNI2, TNPO1, TNS1, TNXB, TOLLIP, TOMM22, TOMM40, TOMM70, TOP2B, TOR1AIP1, TPD52, TPD52L2, TPI1, TPM1, TPM3, TPM4, TPP1, TPP2, TPPP3, TPR, TPT1, TRA2B, TRAP1, TRIM25, TRIM28, TRIM29, TRIP10, TRIP13, TSG101, TSLIG3B, TSN, TST, TTC1, TTN, TUBA1C, TUBA4A, TUBB, TUBB6, TUBB8, TUFM, TWF1, TWF2, TXN, TXNDC12, TXNDC17, TXNDC5, TXNL1, TXNRD1, TYMP, U2AF1, U2AF2, UBA1, UBA3, UBA5, UBAP2L, UBE2I, UBE2K, UBE2L3, UBE2M, UBQLN2, UBR4, UCHL3, UCHL5, UFL1, UGDH, UGGT1, UGP2, UNC45A, UPF1, UPK3BL1, UQCRB, UQCRC1, UQCRC2, UQCRQ, USO1, USP10, USP14, USP5, USP7, USP9X, UTRN, VAPA, VARS1, VASP, VAT1, VCAN, VCL, VCP, VDAC1, VDAC2, VDAC3, VIM, VPS26A, VPS28, VPS35, VPS4B, VPS52, VSNL1, VTA1, VTN, WARS1, WDFY1, WDR1, XIRP2, XPNPEP1, XPO1, XRCC5, XRCC6, YARS1, YBX1, YBX3, YWHAB, YWHAE, YWHAG, YWHAH, YWHAQ, YWHAZ, ZC3HAV1, ZMPSTE24, ZNF185

Column: pone.0287634.s006.xlsx-Supplemental_Data_Table_S6-Unnamed_11
Caption: of Interacting Genes/Proteins database [10] (S5 Table), and 18 proteins (0.9%, Fig 9C and **S6 Table**)  Total proteome list of identified proteins in CC samples.18 unique proteins were identified in CC samples, log2 transformed data.(XLSX)  Click here for additional data file
Genes (17): ALOX15B, APP, COL2A1, CTHRC1, DPP4, EPS8L1, HLA-B, HMGA2, HTATIP2, MME, MTPN, MVD, MX2, OAS2, PSMD8, SERPINE1, THBS2

Column: pone.0287634.s004.xlsx-Supplemental_Data_Table_S4-Unnamed_11
Caption: S3 Table were detected in CC and VF, 300 proteins (15.3%, Fig 9A and **S4 Table**)  Total proteome list of identified proteins in VF samples.300 unique proteins were identified in VF samples, log2 transformed data.(XLSX)  Click here for additional data file
Genes (275): A2M, ABCA8, ABCD3, ABCF1, ABCF3, ABI1, ABLIM2, ACADM, ACADSB, ACAT2, ACE, ACOX1, ACSL4, ACTN3, ACYP2, ADH1B, AIF1, AIMP2, AKAP8, AKR1C3, ALDH6A1, ALPL, AMBP, AMPD1, ANGPTL2, AP1B1, APCS, APOA1, APOA4, APOBEC2, APOC3, APOH, APOO, ARF5, ARPC3, ASPM, ASS1, ATP1A2, BACC1, BCAM, BCL2L13, BLVRA, BMS1, BPI, BPIFB1, BROX, BZW2, C1QC, C4A, C4B, C4BPA, C5, C7, C8B, CA1, CACNA2D1, CASQ2, CAVIN2, CBX1, CDC5L, CDS2, CFL2, CILP, CKMT2, CLPTM1L, CMA1, CMAS, COL15A1, COL3A1, COL6A6, COLGALT1, COMMD4, COMP, COQ3, COQ5, COQ8A, COXFA4, CPA3, CPSF3, CRP, CRYBG2, CSRP3, CTNNA2, CTSG, CUL4A, CUL5, CYB5A, CYB5B, CYBB, DCXR, DDX18, DENR, DERA, DIS3, DNAJB4, DNAJC5, DOCK1, DTX3L, DYSF, EEF1A2, EFEMP1, EIF4B, ELN, EMILIN2, EPB41L3, EPHA2, ERLEC1, ERP44, ESRP2, EXOC2, EXOSC6, FABP4, FCGRT, FGG, FIP1L1, FKBP15, FKBP2, FKBP8, FLOT2, GABPA, GFM1, GIMAP1, GRIPAP1, GRWD1, GSTM2, GTF2I, GYS1, HAT1, HBA1, HBD, HCLS1, HDAC1, HINT1, HMGN1, HRG, HSPB7, IDH3G, ISOC2, ITGB2, JCHAIN, KGD4, KIAA1217, KLHL40, KPNA4, LBP, LIMCH1, LMCD1, LRRFIP1, LTBP1, LYPLA2, LYZ, MB, MCCC1, METAP2, MFAP4, MGST1, MNDA, MPO, MPP7, MRPS18B, MTREX, MYBPC2, MYH13, MYL11, MYO6, MYOT, MYOZ1, MZB1, NBEAL2, NCF2, NDUFB11, NDUFB7, NEXN, NFIA, NFIX, NIPSNAP3A, NIPSNAP3B, NMD3, NSUN2, NUDT21, NUP155, NUP160, NUP50, ORM2, OXR1, PAFAH1B2, PALM2AKAP2, PDCD10, PDLIM3, PDP1, PEA15, PECAM1, PELP1, PFAS, PGRMC1, PHKB, PIGR, PIGT, PIN1, PIN4, POLR2B, PPIL1, PPIL3, PPM1F, PPP1CB, PRG4, PRPH, PRX, PSMF1, PSPC1, PTGES2, PTK7, PTPN23, PTPN6, QSOX1, RAC2, RAD50, RANBP3, RBBP7, RCC1, RCN2, RESF1, RETSAT, RPL14, RPL8, RPS7, RRP12, RTN2, S100A1, SAE1, SEC23IP, SEH1L, SF3B4, SHMT1, SKP1, SLIRP, SLMAP, SMARCD2, SNRPA, SNRPC, SPAG9, SPATS2L, SRSF3, STAM, STING1, SUGT1, SWAP70, SYNE1, SYNPO, TCAP, TGM3, THRAP3, TIMM50, TMEM126A, TMOD1, TMPO, TNFAIP2, TNNC1, TNNC2, TNNI1, TNNT1, TNNT3, TOP1, TRIM72, TSFM, TTR, TUBB4A, TUBB4B, TXLNA, UBE3A, UBXN6, VWF, YKT6, YLPM1, ZNF207

Column: pone.0287634.s009.xlsx-Supplemental_Data_Table_S9-Unnamed_12
Caption: upregulated in VF and 32 (3.6%) were upregulated in CC samples (Fig 10 and **S9 Table**)  Results of paired t-test of identified proteins in VF and CC samples.53 unique proteins in VF and CC samples were identified through paired t-test (original FDR method of Benjamini and Hochberg, FDR 0.5%, log2 transformed data.(XLSX)  Click here for additional data file
Genes (51): ACAA2, ACOT7, ALDH1A1, ALDH2, ALDOC, ANPEP, ANXA11, COL14A1, COX7A2, DSP, DSTN, EIF3B, EPPK1, F13A1, FARSB, GLUL, GOT1, GSTK1, HNRNPAB, IFIT1, ITGB1, KCTD12, LAMA3, LAMB2, LAMC2, LGALS3BP, LGALS7, MAP4, MYH2, NUMA1, PDCD6IP, PLIN3, PML, PRDX1, PRELP, PRXL2A, PSMA6, PSMB4, PSMD3, RAN, S100P, SERPINB1, SERPINF1, SFN, SRPX, TAGLN, TNXB, TXNDC17, TYMP, VSNL1, YARS1
